Source: Rummagene, which extracts columns of genes from supplementary tables. Genes are given as human symbols even where the study used another organism, and not in the table's order.

Genes (1045): AAGAB, AASS, ABCC12, ABHD5, ABI2, ABI3, ABL1, ACBD3, ACOT2, ACP2, ACSS2, ACTN1, ACTN4, ACTR5, ACVR1, ADAM15, ADAM23, ADAMTS1, ADAMTS4, ADAMTS9, ADNP2, ADRA1D, ADSL, ADSS1, AFM, AFMID, AGT, AHCY, AKAP12, AKIRIN1, AKR1A1, AKR1B1, AKR1C3, ALDH6A1, ALKBH6, ALKBH7, ALOX5AP, AMFR, AMHR2, AMOTL1, ANGEL1, ANKH, ANKLE1, ANKRD26, ANKRD33B, ANKRD54, ANTKMT, ANTXR1, ANXA3, ANXA5, ANXA6, ANXA8, AP1S2, AP2A2, APLP2, AQP1, ARF6, ARFGAP1, ARFGAP3, ARHGEF2, ARL4A, ARL6IP6, ARMC10, ARMC8, ARPC5L, ASAP3, ASB1, ASPA, ASPSCR1, ATG2A, ATP2B1, ATP5MC1, ATP6V0D1, ATPAF2, AURKA, AURKB, AXL, B3GAT3, BAALC, BAG4, BAK1, BARD1, BASP1, BBS4, BCL2L11, BET1L, BHLHE40, BICD1, BIN1, BLTP3B, BMP1, BMP2K, BRD9, BRI3BP, BTAF1, C11orf24, C1QTNF1, C1R, C1S, C1orf21, C4orf46, C5orf15, C8orf48, CABLES2, CALML4, CAPRIN2, CAPZB, CARD14, CASP7, CASP8AP2, CAV1, CAV2, CBR3, CBX7, CCDC102A, CCDC15, CCDC47, CCL20, CCL27, CCN1, CCN4, CCND2, CCNDBP1, CCNH, CCNJ, CD151, CD1D, CD276, CD320, CD40, CD6, CDC37, CDC42EP2, CDC42SE2, CDC5L, CDC6, CDC7, CDCA2, CDCA3, CDCA5, CDCA8, CDK1, CDK16, CDK17, CDK6, CDK9, CDT1, CDX2, CEBPA, CEBPG, CEBPZ, CENPE, CENPI, CENPL, CENPM, CENPN, CENPQ, CENPW, CEP120, CEP170, CERS3, CHAC2, CHEK1, CHKB, CHN2, CHPF2, CHST11, CHST14, CHSY3, CHUK, CIBAR1, CIDEB, CISD1, CKAP4, CKS1B, CLIC4, CMPK1, CMPK2, CNBP, CNDP2, CNNM1, CNNM3, CNOT10, CNOT9, CNTROB, COL16A1, COL27A1, COL4A1, COL4A2, COL4A4, COL6A3, COL7A1, COPS7A, COQ5, COQ9, CORO1C, COTL1, COX10, COX18, CREB3, CREB3L1, CREB3L2, CREM, CRISPLD2, CSF1R, CSF2, CSNK1E, CSNK1G2, CSRNP1, CSRP1, CSRP2, CTNND1, CTSB, CTSE, CTSH, CTSW, CTSZ, CWF19L1, CXCL2, CYB5A, CYFIP1, CYP2C18, CYRIA, CYTH2, CYTH4, DCP2, DCTN4, DDB1, DDX17, DENND2D, DEPDC7, DGAT1, DGKZ, DHCR7, DIO3, DLGAP4, DNA2, DNAAF4, DNAJB4, DNAJB6, DNAJB9, DNAJC12, DNAJC9, DNM2, DNMT1, DNMT3A, DOCK5, DPY19L4, DSTN, DTL, DUSP10, DUSP28, DUSP8, DVL1, DYRK3, DYSF, E2F2, E2F8, EBAG9, ECE1, ECT2, EHMT2, EIF2AK3, EIF3B, ELK1, ELK3, ELOVL6, ELP3, EML4, EMP3, ENDOD1, ENOPH1, EPB41, EPB41L4B, EPC2, EPHB1, EPS8, EPS8L3, ERCC2, ERCC6, ERCC6L, ERFE, ERI1, ERRFI1, ESPL1, ETFA, ETV3, ETV5, ETV6, EXOSC2, EXOSC8, EXTL3, FABP7, FAM149A, FAM167A, FAM53B, FANCL, FANCM, FARP1, FASTKD2, FBXL12, FBXO17, FBXO30, FBXO36, FCRLB, FEN1, FERMT1, FES, FEZ2, FHIP2B, FHOD3, FICD, FKBP14, FKBP1A, FLRT3, FMNL3, FMO1, FN1, FNBP4, FNDC7, FOXC1, FOXD1, FOXD3, FOXO1, FOXRED1, FRMD6, FRMD8, FUNDC1, FXYD5, FYB1, FYN, GADD45A, GAS2L1, GAS2L2, GAS2L3, GCKR, GCLC, GCNT2, GFER, GHR, GIPC2, GLI3, GMPPA, GMPPB, GMPR, GNA11, GNAO1, GNB4, GNG11, GNGT2, GOLGA3, GOLPH3L, GORASP2, GOSR1, GOSR2, GPATCH4, GPHN, GPT2, GPX1, GPX4, GPX8, GREB1L, GRK2, GRSF1, GSN, GTF3A, GTSE1, GUCA2B, H2AZ1, H2AZ2, H3C13, H4C11, H4C14, HAS2, HASPIN, HAT1, HAUS6, HAUS7, HDAC5, HDGF, HDLBP, HERPUD1, HEY1, HEYL, HIF1A, HINT1, HIVEP1, HJURP, HLCS, HMGB2, HMOX1, HNRNPH3, HP, HPGDS, HPX, HRH1, HS3ST3B1, HSF2BP, HSPA5, HYAL2, ICAM1, IDH2, IER3IP1, IFIT3, IFNGR2, IFT20, IGFBP7, IGSF11, IKBKE, IL12B, IL6ST, IMMP1L, IMMT, IMP4, IMPA1, IMPDH1, IMPG2, INAVA, INPPL1, INTS6L, IPPK, IQGAP3, IQSEC1, IREB2, IRX1, IRX3, ITFG2, ITGA2, ITGA5, ITGB2, ITGB3, ITGB5, ITPA, ITPR2, IWS1, JAG1, JKAMP, JMJD1C, JMJD4, KCNA1, KCNK12, KDELR1, KDELR3, KDM6B, KEAP1, KIF13B, KIF15, KIF18A, KIF22, KIF23, KIFC3, KLF11, KLF13, KLF2, KLF6, KLF9, KLHL11, KLHL24, KMT5A, KNTC1, KPNA4, KRT7, LACTB2, LAMP1, LAPTM5, LARGE1, LAS1L, LCOR, LCP1, LDLRAD3, LECT2, LEMD2, LGALS3, LGR6, LIFR, LIG1, LIMD2, LIMS1, LMBR1L, LMCD1, LONRF1, LRP12, LRRC1, LRRC14, LRRC14B, LRRC32, LRRC8C, LTBP1, LY75, LZTR1, MAB21L3, MACO1, MAD2L1, MAEA, MAFF, MAFG, MAGED1, MAMDC4, MAML3, MAN1A1, MAN2A2, MAN2B1, MAP1B, MAP1LC3A, MAP1LC3B, MAP1S, MAP3K5, MAP4, MAP4K2, MAP7D1, MAPK11, MAPK6, MAPKAPK2, MARCKSL1, MASTL, MAX, MBIP, MCFD2, MCM10, MCM4, MCM5, MCM6, MCM7, MCM8, MCRIP1, MECR, MED10, MED18, MED9, MEF2A, MELK, MESD, MET, METTL5, MEX3D, MFAP1, MFAP3, MFHAS1, MGLL, MICAL2, MICALL1, MID1IP1, MKX, MLXIP, MMD, MMP13, MMP9, MOAP1, MPO, MPST, MRC1, MRPL10, MRPL14, MRPL16, MRPL18, MRPL27, MRPL37, MRPL4, MRPL40, MRPL42, MRPL45, MRPL47, MRPS14, MRPS15, MRPS18C, MRPS5, MRPS6, MSH6, MSRB3, MVK, MYBL1, MYLK, MYO19, MYOT, NAA38, NALCN, NANP, NAT10, NBEA, NCAPG2, NCAPH, NCK2, NCS1, NDUFA5, NDUFA6, NDUFA9, NEDD1, NEDD9, NEK2, NEURL3, NFATC1, NGDN, NGEF, NHP2, NIBAN1, NIBAN2, NICN1, NID2, NIN, NLGN2, NLK, NME6, NOTCH2, NOTCH4, NR2E3, NRBF2, NRM, NSUN7, NT5E, NTAN1, NUB1, NUCB2, NUCKS1, NUDT19, NUDT22, NUF2, NUP155, NUP205, NUP35, NUP54, NUP62, NUP85, NUPR1, NUSAP1, OGA, OR10W1, ORC1, ORC6, ORMDL1, OS9, OSBPL9, OSGEPL1, OTUD4, P4HB, PADI1, PAFAH2, PAIP1, PAPSS2, PARP8, PASK, PBXIP1, PCCB, PCDH1, PCDH7, PCLAF, PCNA, PCOLCE, PCOLCE2, PDCD4, PDE2A, PDGFD, PDGFRB, PDIA4, PDLIM7, PDSS1, PDZK1IP1, PEX11B, PEX7, PFDN5, PGGHG, PGM3, PGP, PHAF1, PHC2, PHF1, PHF23, PHLDA3, PHTF1, PIEZO1, PIGA, PIH1D1, PIMREG, PIP4K2A, PKD1, PKHD1, PKIG, PKMYT1, PLAT, PLEKHJ1, PLEKHO1, PLIN3, PLK4, PLPBP, PML, PNKP, PNRC2, POC1A, POLE, POLE2, POLG2, POLH, POLQ, POLR3D, PPFIBP1, PPIG, PPIH, PPM1D, PPP1R15A, PPP2R5D, PPP3CA, PPT2, PRADC1, PRAF2, PRDX2, PRKAB1, PRR11, PRR14, PRR5L, PRRC1, PRRG3, PRRG4, PRSS23, PSAP, PSAT1, PSD, PSKH1, PSMA4, PSMC3IP, PSMD8, PTCD2, PTDSS1, PTGES3, PTGFR, PTGR2, PTK2B, PTOV1, PTPN11, PTPN21, PTPN6, PTPRS, PTS, PUM3, PYCR1, QKI, RAB11FIP5, RAB31, RAB33B, RAB3B, RAB5B, RAB6A, RABAC1, RABGGTA, RAD18, RAD51, RAD51AP1, RAD51C, RAD54B, RAD54L, RAD54L2, RALB, RAP1B, RAPGEF6, RASA3, RASAL2, RBM15, RBPMS2, RCBTB1, RCL1, RECQL, RELA, RELT, RFC5, RFK, RFWD3, RGS20, RHEBL1, RHOB, RHOG, RHOQ, RIC8A, RILPL2, RIPK2, RLIG1, RMI1, RNASEK, RNF128, RNF141, RNF19B, RNF215, RNF24, RNF34, RNF6, RPA2, RPAP1, RPAP3, RPF2, RPRD1B, RRAD, RRAS2, RREB1, RRM1, RRM2, RTN4, RWDD1, S100A10, S100A3, S100A6, S1PR2, SAE1, SAFB2, SAMD14, SAMD4A, SAMD8, SAMHD1, SAR1A, SARM1, SCRIB, SCYL1, SDCBP2, SDHAF1, SDHC, SEC13, SEC22B, SEC23A, SEC31A, SELP, SEMA4C, SERPINF1, SESN2, SETD3, SGO1, SGPP2, SGSM2, SH2B3, SH3BGRL3, SH3GLB1, SH3KBP1, SH3PXD2A, SH3RF1, SHCBP1, SHROOM2, SLC12A9, SLC20A1, SLC25A13, SLC25A16, SLC25A35, SLC25A37, SLC25A39, SLC25A4, SLC2A9, SLC30A1, SLC33A1, SLC35F2, SLC37A4, SLC38A12, SLC39A13, SLC39A3, SLC9A1, SLC9A9, SLCO2A1, SLCO5A1, SMARCD3, SMARCE1, SMC1A, SMC3, SMC4, SMC6, SMCHD1, SMTN, SMURF2, SNAI1, SNAP23, SNAP47, SNTA1, SNX11, SNX15, SNX9, SOCS3, SOD2, SP1, SPC25, SPHK1, SPIN4, SPIRE2, SPOP, SPRYD4, SPSB1, SQSTM1, SS18L2, ST3GAL3, STAC3, STAG1, STARD4, STAT3, STAT5A, STIL, STK17B, STRA6, STX5, STX8, STXBP6, STYK1, SURF4, SUZ12, SV2A, SYCE2, SYN1, SYT11, TACR2, TAGLN2, TAMM41, TBC1D1, TBC1D10A, TBC1D16, TBCD, TCF19, TCIM, TCIRG1, TDP1, TEC, TENT5A, TEX261, TFAM, TFAP4, TGFB1, TGFB3, TGFBR2, TH, THUMPD1, THUMPD3, TIMCC, TIMELESS, TIMM17A, TIMP1, TIPE1, TIRAP, TJP1, TKT, TLCD1, TLR1, TLR2, TLR3, TMC6, TMCC2, TMED3, TMEM109, TMEM119, TMEM140, TMEM141, TMEM161B, TMEM175, TMEM185B, TMEM222, TMEM51, TMEM71, TMEM97, TMF1, TNC, TNFRSF11B, TNFRSF12A, TNIP2, TNIP3, TNK2, TNS1, TOMM70, TOP2A, TP53INP2, TPCN2, TPH1, TPP1, TPX2, TRAF2, TRAF5, TRAPPC10, TRIM26, TRIM3, TRIML2, TRIO, TRIP10, TRIP13, TRPC4AP, TSFM, TSPAN14, TSPAN32, TSPAN5, TTC16, TUBA1A, TUBB, TULP3, TUSC3, TWSG1, TXNDC12, TYMS, TYRO3, UAP1, UBASH3B, UBE2D1, UBTD1, UGT2B10, UHRF1, ULK2, USF1, USP1, USP14, USP22, USP43, USP46, VAMP3, VAPA, VARS1, VARS2, VAT1, VEGFC, VHL, VIM, VIPR2, VMAC, VNN1, VPS35, VPS37C, WDR1, WDR45, WDR73, WDR76, WDR90, WEE1, WIPF1, WIPI1, WNK4, WNT5A, WNT7A, WNT7B, WTIP, XRCC6, YAP1, YIPF3, YKT6, YPEL5, YWHAG, ZC3H12A, ZCCHC8, ZDHHC9, ZFYVE21, ZHX3, ZMIZ1, ZMYM2, ZNF260, ZNF35, ZNF358, ZNF628, ZNF672, ZNF697, ZNRF2, ZWILCH, ZYX
Column: pone.0156839.s007.xlsx-1047_all_genes-Unnamed_0
Caption: generated from the Strong-list, Medium-list and Weak-list by the classification with the scoring systems (**S7 Table**)  Three gene lists generated after EMT evaluation.105 EMT-induction samples were classified into three groups with distinct EMT induced, strong, medium and weak. Three gene lists were generated from these three groups of samples.(XLSX)  Click here for additional data file

Genes (1016): AAGAB, AASS, ABCC12, ABHD5, ABI2, ABI3, ABL1, ACBD3, ACOT2, ACP2, ACSS2, ACTN1, ACTN4, ACTR5, ACVR1, ADAM15, ADAM23, ADAMTS1, ADAMTS4, ADAMTS9, ADNP2, ADRA1D, ADSS1, AFM, AFMID, AGT, AHCY, AKAP12, AKIRIN1, AKR1A1, AKR1B1, AKR1C3, ALDH6A1, ALKBH7, ALOX5AP, AMFR, AMHR2, AMOTL1, ANGEL1, ANKH, ANKLE1, ANKRD26, ANKRD33B, ANKRD54, ANTKMT, ANTXR1, ANXA3, ANXA5, ANXA6, AP1S2, AP2A2, APLP2, ARF6, ARFGAP1, ARHGEF2, ARL4A, ARL6IP6, ARMC10, ARMC8, ARPC5L, ASAP3, ASB1, ASPA, ASPSCR1, ATG2A, ATP2B1, ATP5MC1, ATP6V0D1, ATPAF2, AURKA, AURKB, AXL, B3GAT3, BAALC, BAG4, BAK1, BARD1, BASP1, BBS4, BCL2L11, BET1L, BHLHE40, BICD1, BIN1, BLTP3B, BMP1, BMP2K, BRD9, BRI3BP, BTAF1, C11orf24, C1QTNF1, C1R, C1S, C1orf21, C4orf46, C5orf15, C8orf48, CABLES2, CALML4, CAPRIN2, CAPZB, CARD14, CASP7, CASP8AP2, CAV1, CAV2, CBR3, CBX7, CCDC102A, CCDC15, CCDC47, CCL20, CCL27, CCN1, CCN4, CCND2, CCNDBP1, CCNH, CCNJ, CD151, CD1D, CD276, CD320, CD40, CD6, CDC37, CDC42EP2, CDC42SE2, CDC5L, CDC6, CDC7, CDCA2, CDCA3, CDCA5, CDCA8, CDK1, CDK16, CDK17, CDK6, CDK9, CDT1, CDX2, CEBPG, CEBPZ, CENPE, CENPI, CENPL, CENPM, CENPN, CENPQ, CENPW, CENPX, CEP120, CEP170, CERS3, CHAC2, CHEK1, CHKB, CHPF2, CHST11, CHST14, CHSY3, CHUK, CIBAR1, CIDEB, CISD1, CKAP4, CKS1B, CLIC4, CMPK1, CMPK2, CNBP, CNDP2, CNNM1, CNNM3, CNOT10, CNOT9, CNTROB, COL16A1, COL27A1, COL4A1, COL4A2, COL4A4, COL6A3, COL7A1, COPS7A, COQ5, COQ9, CORO1C, COTL1, COX10, COX18, CREB3, CREB3L1, CREB3L2, CREM, CRISPLD2, CSF1R, CSF2, CSNK1E, CSNK1G2, CSRNP1, CSRP1, CSRP2, CTNND1, CTSB, CTSE, CTSH, CTSW, CTSZ, CWF19L1, CXCL2, CYB5A, CYP2C18, CYRIA, CYTH2, CYTH4, DCP2, DCTN4, DDB1, DDX17, DENND2D, DEPDC7, DGAT1, DGKZ, DHCR7, DIO3, DLGAP4, DNA2, DNAJB4, DNAJB6, DNAJB9, DNAJC12, DNAJC9, DNM2, DNMT1, DNMT3A, DOCK5, DPY19L4, DSTN, DTL, DUSP10, DUSP28, DUSP8, DVL1, DYRK3, DYSF, E2F2, E2F8, EBAG9, ECE1, ECT2, EHMT2, EIF2AK3, EIF3B, ELK1, ELK3, ELOVL6, ELP3, EML4, EMP3, ENDOD1, ENOPH1, EPB41, EPB41L4B, EPC2, EPHB1, EPS8, EPS8L3, ERCC2, ERCC6L, ERFE, ERI1, ERRFI1, ESPL1, ETFA, ETV3, ETV6, EXOSC2, EXOSC8, EXTL3, FABP7, FAM149A, FAM167A, FAM53B, FANCL, FANCM, FARP1, FASTKD2, FBXL12, FBXO30, FBXO36, FCRLB, FEN1, FERMT1, FES, FEZ2, FHIP2B, FHOD3, FICD, FKBP14, FKBP1A, FLRT3, FMNL3, FMO1, FN1, FNBP4, FNDC7, FOXC1, FOXD3, FOXO1, FOXRED1, FRMD6, FRMD8, FUNDC1, FXYD5, FYB1, FYN, GADD45A, GAS2L1, GAS2L3, GCKR, GCLC, GCNT2, GFER, GHR, GIPC2, GLI3, GMPPA, GMPPB, GMPR, GNA11, GNAO1, GNB4, GNG11, GNGT2, GOLGA3, GOLPH3L, GORASP2, GOSR1, GOSR2, GPATCH4, GPHN, GPT2, GPX4, GPX8, GREB1L, GRK2, GRSF1, GSN, GTF3A, GTSE1, GUCA2B, H2AZ1, H2AZ2, H3C13, H4C11, H4C14, HAS2, HASPIN, HAT1, HAUS6, HDAC5, HDGF, HDLBP, HERPUD1, HEY1, HEYL, HIF1A, HINT1, HIVEP1, HJURP, HLCS, HMGB2, HMOX1, HNRNPH3, HPGDS, HPX, HRH1, HS3ST3B1, HSF2BP, HSPA5, HYAL2, ICAM1, IDH2, IER3IP1, IFIT3, IFNGR2, IFT20, IGFBP7, IGSF11, IL12B, IL6ST, IMMP1L, IMMT, IMP4, IMPA1, IMPDH1, IMPG2, INAVA, INPPL1, INTS6L, IPPK, IQGAP3, IQSEC1, IREB2, IRX1, IRX3, ITFG2, ITGA2, ITGA5, ITGB2, ITGB5, ITPA, ITPR2, IWS1, JAG1, JKAMP, JMJD1C, JMJD4, KCNA1, KCNK12, KDELR1, KDELR3, KDM6B, KEAP1, KIF13B, KIF15, KIF18A, KIF22, KIF23, KIFC3, KLF11, KLF13, KLF2, KLF6, KLF9, KLHL11, KLHL24, KMT5A, KNTC1, KPNA4, KRT7, LACTB2, LAMP1, LAPTM5, LARGE1, LAS1L, LCOR, LCP1, LDLRAD3, LECT2, LEMD2, LGALS3, LGR6, LIFR, LIG1, LIMD2, LIMS1, LMBR1L, LMCD1, LONRF1, LRP12, LRRC1, LRRC14, LRRC14B, LRRC32, LRRC8C, LSM8, LTBP1, LY75, LZTR1, MAB21L3, MACO1, MAD2L1, MAEA, MAFF, MAFG, MAGED1, MAMDC4, MAML3, MAN1A1, MAN2A2, MAN2B1, MAP1B, MAP1LC3A, MAP1LC3B, MAP1S, MAP3K5, MAP4, MAP4K2, MAP7D1, MAPK11, MAPK6, MAPKAPK2, MARCKSL1, MASTL, MAX, MBIP, MCFD2, MCM10, MCM4, MCM5, MCM6, MCM7, MCM8, MCRIP1, MECR, MED10, MED18, MED9, MEF2A, MELK, MESD, MET, METTL5, MEX3D, MFAP1, MFAP3, MFHAS1, MGLL, MICAL2, MICALL1, MID1IP1, MINDY4, MKX, MLXIP, MMD, MMP13, MMP9, MOAP1, MPO, MPST, MRPL10, MRPL14, MRPL16, MRPL18, MRPL27, MRPL37, MRPL4, MRPL40, MRPL42, MRPL47, MRPS14, MRPS15, MRPS18C, MRPS5, MSH6, MSRB3, MVK, MYBL1, MYLK, MYOT, NALCN, NANP, NAT10, NBEA, NCAPG2, NCAPH, NCK2, NCS1, NDUFA5, NDUFA6, NDUFA9, NEDD1, NEDD9, NEK2, NEURL3, NFATC1, NGDN, NGEF, NHP2, NIBAN1, NIBAN2, NICN1, NID2, NIN, NLGN2, NLK, NME6, NOTCH2, NOTCH4, NRBF2, NRM, NSUN7, NT5E, NTAN1, NUB1, NUCB2, NUCKS1, NUDT19, NUDT22, NUF2, NUP155, NUP205, NUP35, NUP54, NUP62, NUP85, NUPR1, NUSAP1, OGA, OR10W1, ORC1, ORC6, ORMDL1, OS9, OSBPL9, OSGEPL1, OTUD4, P4HB, PADI1, PAFAH2, PAIP1, PAPSS2, PARP8, PASK, PBXIP1, PCCB, PCDH1, PCDH7, PCLAF, PCNA, PCOLCE, PCOLCE2, PDCD4, PDE2A, PDGFD, PDGFRB, PDIA4, PDLIM7, PDSS1, PDZK1IP1, PEX11B, PEX7, PFDN5, PGGHG, PGM3, PGP, PHAF1, PHC2, PHF1, PHF23, PHLDA3, PHTF1, PIEZO1, PIGA, PIH1D1, PIMREG, PIP4K2A, PKD1, PKHD1, PKIG, PKMYT1, PLAT, PLEKHJ1, PLEKHO1, PLIN3, PLK4, PLPBP, PML, PNKP, PNRC2, POC1A, POLE, POLE2, POLH, POLQ, POLR3D, PPFIBP1, PPIG, PPIH, PPM1D, PPP1R15A, PPP2R5D, PPP3CA, PPT2, PRADC1, PRDX2, PRKAB1, PRR11, PRR14, PRR5L, PRRC1, PRRG3, PRRG4, PRSS23, PSAP, PSAT1, PSD, PSKH1, PSMA4, PSMC3IP, PSMD8, PTCD2, PTDSS1, PTGES3, PTGFR, PTGR2, PTK2B, PTOV1, PTPN11, PTPN21, PTPN6, PTPRS, PTS, PUM3, PYCR1, QKI, RAB11FIP5, RAB31, RAB33B, RAB3B, RAB5B, RAB6A, RABAC1, RABGGTA, RAD18, RAD51, RAD51AP1, RAD51C, RAD54B, RAD54L, RAD54L2, RALB, RAP1B, RAPGEF6, RASA3, RASAL2, RBM15, RBPMS2, RCBTB1, RCL1, RECQL, RELA, RELT, RFC5, RFK, RFWD3, RGS20, RHEBL1, RHOB, RHOG, RHOQ, RIC8A, RILPL2, RIPK2, RLIG1, RMI1, RNASEK, RNF128, RNF141, RNF19B, RNF215, RNF24, RNF34, RNF6, RPA2, RPAP1, RPAP3, RPF2, RPRD1B, RRAD, RRAS2, RREB1, RRM1, RRM2, RTN4, RWDD1, S100A10, S100A3, S100A6, SAE1, SAFB2, SAMD14, SAMD4A, SAMD8, SAMHD1, SAR1A, SARM1, SCRIB, SCYL1, SDCBP2, SDHAF1, SDHC, SEC13, SEC23A, SEC31A, SELP, SEMA4C, SERPINF1, SESN2, SETD3, SGO1, SGPP2, SGSM2, SH2B3, SH3BGRL3, SH3GLB1, SH3KBP1, SH3PXD2A, SH3RF1, SHCBP1, SHROOM2, SLC12A9, SLC20A1, SLC25A13, SLC25A16, SLC25A35, SLC25A37, SLC25A39, SLC25A4, SLC2A9, SLC30A1, SLC33A1, SLC35F2, SLC37A4, SLC38A12, SLC39A13, SLC39A3, SLC9A1, SLC9A9, SLCO2A1, SLCO5A1, SMARCD3, SMARCE1, SMC1A, SMC3, SMC4, SMC6, SMCHD1, SMTN, SMURF2, SNAI1, SNAP23, SNAP47, SNTA1, SNX11, SNX15, SNX9, SOCS3, SP1, SPC25, SPHK1, SPIN4, SPIRE2, SPOP, SPRYD4, SPSB1, SQSTM1, SS18L2, ST3GAL3, STAC3, STAG1, STARD4, STAT3, STAT5A, STIL, STK17B, STRA6, STX5, STX8, STXBP6, STYK1, SURF4, SUZ12, SV2A, SYCE2, SYN1, SYT11, TACR2, TAGLN2, TAMM41, TBC1D1, TBC1D10A, TBC1D16, TBCD, TCF19, TCIM, TCIRG1, TDP1, TEC, TENT5A, TEX261, TFAM, TFAP4, TGFB1, TGFB3, TGFBR2, TH, THUMPD1, THUMPD3, TIMCC, TIMELESS, TIMM17A, TIMP1, TIPE1, TIRAP, TJP1, TKT, TLCD1, TLR1, TLR2, TLR3, TMC6, TMCC2, TMED3, TMEM109, TMEM119, TMEM140, TMEM141, TMEM161B, TMEM175, TMEM222, TMEM51, TMEM71, TMEM97, TMF1, TNC, TNFRSF11B, TNFRSF12A, TNIP2, TNIP3, TNK2, TNS1, TOMM70, TOP2A, TP53INP2, TPCN2, TPH1, TPP1, TPX2, TRAF2, TRAF5, TRAPPC10, TREX2, TRIM26, TRIM3, TRIML2, TRIO, TRIP10, TRIP13, TRPC4AP, TSFM, TSPAN14, TSPAN32, TSPAN5, TTC16, TUBA1A, TUBB, TULP3, TUSC3, TWSG1, TXNDC12, TYMS, TYRO3, UAP1, UBASH3B, UBE2D1, UBTD1, UGT2B10, ULK2, USF1, USP1, USP14, USP22, USP43, USP46, VAMP3, VAPA, VARS1, VARS2, VAT1, VEGFC, VHL, VIM, VIPR2, VMAC, VNN1, VPS35, VPS37C, WDR1, WDR45, WDR73, WDR76, WDR90, WEE1, WIPF1, WIPI1, WNK4, WNT5A, WNT7A, WNT7B, WTIP, XRCC6, YAP1, YIPF3, YKT6, YPEL5, YWHAG, ZC3H12A, ZCCHC8, ZDHHC9, ZFYVE21, ZHX3, ZMIZ1, ZMYM2, ZNF35, ZNF358, ZNF628, ZNF672, ZNF697, ZNRF2, ZWILCH, ZYX
Column: pone.0156839.s007.xlsx-1047_all_genes-Unnamed_1

Genes (771): ABCA1, ABCC3, ABHD11, ABLIM1, ACVR1, ADAM12, ADAM17, ADAP1, ADRB2, AGER, AGR2, AKAP12, AKR1B10, AKT1, AKT3, ALDH1A3, ALDH3B2, ALOX5, AMHR2, ANGPTL2, ANK2, ANK3, ANPEP, ANXA1, ANXA4, ANXA9, AP1M2, AP1S2, AQP3, AR, ARAP2, AREG, ARHGAP32, ARHGAP8, ARHGDIB, ARHGEF5, ASPN, ATM, ATP1B1, ATP2C2, AURKA, AXIN1, AXIN2, AXL, AZGP1, B3GNT3, BAG2, BCAS1, BCL2, BCL2L1, BGN, BICC1, BIK, BIRC2, BLNK, BMI1, BMP2, BMP4, BMP7, BNC2, BOP1, BRAF, BSPRY, C1R, C1S, C1orf116, C1orf54, CA2, CALD1, CAMK1D, CAMK2N1, CAPN1, CAV1, CAVIN1, CBLC, CBR1, CCL2, CCL8, CCN1, CCN2, CCN5, CCN6, CD163, CD24, CD274, CD2AP, CD44, CD46, CD9, CDC50B, CDH1, CDH11, CDH13, CDH2, CDH3, CDK14, CDKN1B, CDKN2A, CDKN2C, CDS1, CDX2, CEACAM1, CEACAM5, CEACAM6, CEACAM7, CEP170, CHN1, CHRDL1, CKMT1A, CLDN1, CLDN3, CLDN4, CLDN7, CLEC2B, CLIC4, CLU, CMTM8, CNKSR1, COL14A1, COL15A1, COL1A1, COL3A1, COL5A1, COL5A2, COL6A1, COL6A2, COL6A3, COL8A1, COL8A2, COLEC12, COMT, CORO2A, CRIPTO, CRISPLD2, CRYAB, CSF2RB, CSK, CSNK2B, CSRP2, CTBP1, CTNNB1, CTNNBIP1, CTNND1, CTSH, CTSK, CTSZ, CUX1, CXADR, CXCL12, CXCL13, CXCL16, CXCL5, CXCR4, CYB561, CYP1B1, CYP4F3, DAB2, DAPK1, DCN, DDR1, DDR2, DDX5, DENND2D, DENND5A, DEPP1, DHCR24, DLC1, DLX4, DNAJB6, DPT, DPYSL3, DSC2, DSE, DSG2, DSG3, DSP, DTX4, ECM2, ECT2, EDN1, EDNRA, EFEMP1, EFEMP2, EGF, EGFR, EGR1, EHF, EIF3I, EIF5A2, ELF3, ELF5, ELL3, ELMO3, EML1, EMP3, ENG, ENPP2, EPAS1, EPB41L4B, EPB41L5, EPCAM, EPHA1, EPN3, EPO, EPS8L1, EPS8L2, ERBB2, ERBB3, ERBIN, ERF, ERMP1, ESR1, ESRP1, ESRP2, ETV1, ETV4, EVI2A, EVPL, EXPH5, EZH2, EZR, F11R, F13A1, FA2H, FAM169A, FAM174B, FAP, FBLN1, FBLN5, FBN1, FBP1, FERMT2, FGF1, FGF2, FGFR1, FGFR2, FGFR3, FGL2, FHL1, FHL2, FLI1, FLRT2, FLT1, FN1, FOSL1, FOXA1, FOXC1, FOXM1, FOXQ1, FSCN1, FSCN2, FST, FSTL1, FUT2, FUT3, FXYD3, FXYD6, FYN, GAB2, GALE, GALNT10, GALNT3, GALNT7, GAS1, GATA3, GDF15, GEM, GEMIN2, GFPT2, GIMAP4, GIMAP6, GIPC2, GJA1, GJB3, GLIPR1, GLIPR2, GLRX, GLYR1, GMDS, GMNN, GNG11, GPM6B, GPRC5A, GPX2, GPX3, GRB7, GREM1, GRHL2, GRIN1, GSK3A, GSK3B, GSN, GUCY1B1, GZMK, HAS2, HBEGF, HDAC6, HDGF, HDHD3, HEG1, HES1, HGF, HIF1A, HMGA2, HMGB1, HMGB3, HMOX1, HNF4A, HNMT, HOXA10, HOXB7, HOXB9, HPGD, HPSE, HRAS, HS3ST3B1, HS6ST2, HSP90AA1, HSPA4, HSPB1, HSPB2, ICA1, ID1, ID2, IDH1, IDH2, IFFO1, IFI30, IGF1, IGF1R, IGFBP3, IGFBP5, IL10RA, IL18, IL1B, IL1R1, IL1RN, IL20RA, IL6R, ILK, INAVA, IRF6, ISLR, ITGA5, ITGA6, ITGB1, ITGB3, ITGB4, ITGB6, ITM2A, JAG1, JAG2, JAK2, JAM2, JAM3, JCAD, JUP, KCNH1, KCNJ8, KCNK1, KDM3A, KHDRBS1, KIT, KL, KLF4, KLF5, KLF6, KLF8, KLK10, KLK6, KLK7, KRAS, KRT15, KRT17, KRT18, KRT19, KRT7, KRT8, L1CAM, LAD1, LAMA1, LAMA5, LATS1, LCN2, LEF1, LEFTY1, LEP, LETMD1, LGALS1, LHFPL6, LIMA1, LIMS1, LLGL2, LOX, LOXL2, LOXL3, LRP6, LRRC1, LSR, LTBP1, LTBP2, LUM, LY75, LY96, LYPD3, MAF, MAFB, MAGED1, MALL, MANSC1, MAP1B, MAP2K1, MAP3K3, MAP3K4, MAP3K7, MAP7, MAPK1, MAPK13, MAPK14, MAPK3, MAPK7, MAPK8, MARVELD3, MBP, MCAM, MDK, MEOX2, MET, MFAP4, MGAT3, MGST2, MLPH, MME, MMP13, MMP14, MMP2, MMP3, MMP7, MMP9, MOXD1, MPDZ, MPZL2, MRC1, MRTFA, MRTFB, MS4A4A, MS4A6A, MSN, MST1R, MSX2, MTA1, MTA3, MTDH, MTOR, MTUS1, MUC1, MUC16, MUC2, MUC4, MXRA7, MYC, MYCN, MYH10, MYH14, MYL9, MYLK, MYO1D, MYO5C, MYO6, NAP1L3, NCSTN, NDRG1, NF1, NFIC, NFKB1, NHERF1, NID2, NOG, NOTCH1, NOTCH2, NQO1, NR2F1, NR3C1, NRP1, NRP2, NUAK1, NUMB, OAS1, OCLN, OLFML2B, OLFML3, OVOL2, PAG1, PAK1, PALM2AKAP2, PARD3, PARP1, PAX2, PCMT1, PCOLCE, PDE4A, PDGFB, PDGFC, PDPN, PDZRN3, PERP, PGCKA1, PHLDA1, PHLDA2, PIK3CA, PIN1, PKP2, PKP3, PLAT, PLAUR, PLEKHO1, PLLP, PLN, PLPP2, PLPP3, PLS1, PLXNB1, PLXNB2, PLXNC1, PLXND1, PMP22, POF1B, POGLUT2, POPDC3, POSTN, POU5F1, PPARG, PPFIBP2, PPL, PRDX1, PRKCA, PRKCE, PROM1, PRR15L, PRRG4, PRSS8, PSCA, PTEN, PTGDS, PTGER2, PTGIS, PTGS2, PTHLH, PTK2, PTK6, PTN, PTPN14, PTPRC, PTPRF, PTPRZ1, PTX3, PYCARD, QKI, RAB11FIP1, RAB20, RAB25, RABGAP1L, RAC1, RAF1, RAPGEF5, RAPGEFL1, RARRES2, RBM47, RDX, RECK, RGCC, RGS2, RGS3, RGS4, RHOA, RHOD, RNF111, RNF128, ROCK1, ROCK2, ROR2, RUNX1T1, RUNX3, S100A14, S100A4, S100P, SACS, SAMSN1, SCEL, SCNN1A, SCRIB, SDC1, SDC2, SDC4, SEMA3E, SEMA4C, SEMA7A, SERINC5, SERPINB1, SERPINE1, SERPINE2, SERPINF1, SERPING1, SFN, SFRP1, SFRP4, SFTPC, SH2B3, SH2D3A, SH3YL1, SHANK2, SHH, SIM2, SIX1, SLC16A5, SLC22A4, SLC27A2, SLC2A3, SLC35A3, SLC37A1, SLC39A6, SLC44A4, SLC67A1, SLC7A5, SLIT2, SLPI, SMAD2, SMAD3, SMAD4, SMAD7, SMAD9, SMPDL3B, SNAI1, SNAI2, SNW1, SOAT1, SOBP, SON, SORD, SORL1, SOX9, SP1, SPAG1, SPARC, SPARCL1, SPDEF, SPINT1, SPINT2, SPOCK1, SPP1, SPRR2A, SRC, SRF, SRGN, SRPX, SSH3, ST14, ST6GALNAC2, STAP2, STAT3, STAT5A, STAT5B, STK11, STON1, STYK1, SULF1, SYK, SYNE1, SYNGR2, SYNM, SYT11, TAB1, TACSTD2, TAGLN, TBX2, TBX20, TBX3, TCF21, TCF3, TCF4, TCF7, TEAD1, TFCP2, TFF1, TFF3, TFPI, TGFA, TGFB1, TGFB1I1, TGFB2, TGFB3, TGFBR1, TGFBR3, TGM2, THBD, TIAM1, TIMP1, TJP2, TJP3, TM4SF5, TMC5, TMC6, TMEFF1, TMEM158, TMPRSS2, TMPRSS4, TNC, TNF, TNFAIP6, TNFSF13, TNS1, TOB1, TOM1L1, TOX3, TP53, TP63, TP73, TPD52, TPD52L1, TPM1, TPM2, TRIM31, TRPC1, TRPM4, TRPS1, TSPAN1, TSPAN13, TSPAN15, TSPAN8, TTC39A, TUBA1A, TUBB6, TUFT1, TWIST1, TWIST2, TXNIP, UCHL1, VAMP8, VAV3, VCAM1, VCAN, VDR, VEGFA, VGLL1, VIM, VSIG4, VSNL1, VTN, VWCE, WIPF1, WNT1, WNT3A, WNT5A, WNT6, WT1, WWTR1, XBP1, YAP1, YBX1, YWHAZ, YY1, ZBTB33, ZCCHC24, ZEB1, ZEB2, ZFPM2, ZFYVE9, ZHX2, ZNF165, ZNF217, ZYX
Column: pone.0156839.s005.xlsx-Sheet6-Unnamed_0
Caption: 407 and 357 genes from PO-list, EM-list and SC-list after removing the micro-RNAs, respectively (**S5 Table**)  A 773-gene list combined from three previous lists.Genes in PO-list, EM-list, and SC-list were combined together to generate an 805-gene list. This list was further shortened to a 773-gene list because of missing in current analysis. The genes used in the four scoring systems to evaluate EMT were marked.(XLSX)  Click here for additional data file

Paper: PMC4892621 (part 1 of 2)
